Paper: PMC9364238
Source: Rummagene, which extracts columns of genes from supplementary tables. Genes are given as human symbols even where the study used another organism, and not in the table's order.

Column: Table_2.xlsx-spleenILC_postsubset_markers_17-Supplementary_Table_2_Genes_in_each_human_ILC_cluster_from_the_spleens_of_HSPC-engrafted_MISTRG_mice_as_defined_by_single-cell_RNA-sequencing
Caption: CD3G, TRBC1, RAG1, CD1B, CD1E, CD8B, LEF1 that lacked TCRαβ and CD3 surface expression (**Supplementary Table 2**)  Genes in each human ILC cluster from the spleens of HSPC-engrafted MISTRG mice as defined by single-cell RNA-sequencing  Click here for additional data file
Genes (963): FDPS CAND1 CD3G ARL6IP6 SREK1 LSM7 COX7B PPP1R14B FCER1G CARD16 SASH3 EIF3A NUP37 RPS21 RPL12 DLGAP5 RHOC RPL28 PRKDC RPL30 LTAP1 XCL2 SPC25 LST1 UQCRH SNRPE SUMO2 TTC3 NUDCD2 CD1E AK3 CACYBP KLRD1 LCK HSP90AB1 HNRNPH3 TESC TMCO1 SYNC CD48 TUBA1B GGCT VPREB1 SOX4 MAD2L1 BID SATB1 HSH2D RPL19 H1-3 NDUFB5 SELL SH3KBP1 RPL8 SUB1 UQCRQ MT-CYB H2AX CFL1 SLC25A3 PYCARD FYB1 S100A6 HSP90AA1 IFITM1 HPRT1 MZB1 LAMTOR2 TNFRSF18 SELENOH C21orf58 COX7A2L RSL1D1 RPL24 SLA PSMB5 H1-2 ZFP36 TNRC6C CDK6 RORA ADA CDC42 COX6A1 LSP1 BCLAF1 CYC1 CCL5 LMAN1 RPS27 CELF1 LMO4 TIMM17A SFMBT2 PSMA7 ST13 ITM2A RHEB HMGB2 RPL27A PNN IMMP1L EEF1A1 RPL27 DDX39A GLRX CDC42SE1 SUMO1 LEF1 ITM2B MZT2A IDH2 BUB3 SRSF11 PPA1 SSRP1 DMAC1 EID1 CENPU TCEA1 NUF2 RPL35 EIF3F PXMP2 TPM4 RBM26 TNFRSF4 RPSA PM20D2 ID3 ARPP21 RPL26L1 TOMM40 SEM1 MIS18BP1 RPLP0 NIPSNAP3A PSMB7 SRSF3 RASGRP2 RHOA STMN1 IER2 RGS10 GTF2A2 VPS29 LDHA ISG15 NDUFC1 DCTN3 APOLD1 RPL14 ATP5MC1 DCK CD3E ENO1 CD8B EVL HDGF PKM NMRAL1 MYL6B RPL15 PAICS CHCHD10 PGP NASP HSBP1 EIF4A3 OSTC TMPO ATP5IF1 PPP1CB PTRHD1 NDUFAB1 COXFA4 NDUFS5 RPL11 NDUFAF3 HLA-DRB1 GINS2 CCT2 DUSP6 HNRNPA3 GNG5 RBMX IFI16 PSMD7 FKBP4 HNRNPDL ARMH1 ADA2 SNRPB2 OCIAD2 CTSC ZFP36L2 S100A10 HLA-DPA1 RPS10 BCL11B SMC4 TUBA1C IFITM2 MCM3 TUBB1 TXNDC17 SNRPB TYROBP NBEAL1 RANBP1 PSMB9 NOP58 SQSTM1 KIF5B UBE2A HNRNPF ITGB1 MARCKS TCF7 SNRPD1 CXXC5 UGP2 CCAR1 MRPL51 TCP1 PLEKHJ1 NDUFS6 UBE2T CASP2 RPS26 ILF3 PPIG JUND CDK4 SSBP1 NDUFB1 YPEL5 FUS VRK1 GADD45GIP1 NPM1 RPL10A MECP2 FBL ATP5MC2 CXCL14 SLC25A6 H1-10 FOSB CRIP1 CYBA ERH HMMR MCM7 PTMA RPSA2 RPL34 ETS2 DEK CANX EZH2 PCBP2 SRP72 HMGB3 LSM6 EEF1B2 DAP3 RSRC2 KHDRBS1 RPL7A LSM5 YWHAQ TUBB4B PTP4A2 RPL41 PDE7A FOS RSRC1 SRSF10 TP53 STAT1 SGMS1 ATP5PF HDAC2 CHTOP PPIA SRM RNF213 MRPS15 PRMT9 KIF20B EMP3 CCT5 RPL23A SRSF1 PRMT1 MRPS16 S100A11 ATP1B3 EIF2AK2 EIF4EBP1 SKA2 RPS2 DDX46 BIRC5 LRRFIP1 RAB11A LIMD2 RRM2 COX7A2 HLA-C H2BC9 YWHAG TAF11 PTGES3 H3-3A EIF3L USP1 B2M RTRAF MT2A MED13L IGFBP7 RPS20 RPS12 ITGB3BP CARHSP1 PSMC3 H3-3B SMC2 ACTB CCT4 RBBP4 SAT1 C1orf162 GZMK HPGDS GPR174 G3BP1 ATP5MJ UBE2S RPS28 MRPS18C C8orf33 NDUFA2 CLSPN ISG20 ETS1 CSDE1 MARCKSL1 UBE2N PSMA5 PRPS2 DUSP1 HMGN2 GPR65 PTEN AURKB SET MICOS10 HMGN1 SRPK2 NREP SRSF2 SNRNP27 RAN PLAAT4 RPLP2 IL32 CFLAR HLA-DPB1 ILF2 SERBP1 SNRNP40 RPL35A ACY3 HAT1 ESD PHB2 MDH2 SH3BGRL3 FAM107B SUZ12 LSM4 ARL4C PRDX2 ADGRE5 SMARCC1 PTCRA GTSE1 PARP1 RPL9 TFDP2 C16orf54 ATP5PB HNRNPA2B1 PPIB GPANK1 RPS29 NDUFS3 FUBP1 RAG1 SNRPF RPL29 TMEM107 CBX5 EIF4E H2AZ2 NOSIP HMGN3 HNRNPL THRAP3 CMTM7 PRDX3 SOD1 CD99 ELOC GTF3C6 SNRPA1 TOP1 RPL10 TXN RPS23 PLAC8 HNRNPA0 SSB MT-ND1 GSTP1 CMSS1 XRCC6 NACA CD79B PRDX6 ZNF22 SRPK1 PSMA3 PPP1R15A CDC20 RNASEH2B PA2G4 LAPTM5 CFDP1 GLUL PPDPF TMSB10 CCNA2 ATP5MC3 KLRB1 RGL4 DKC1 MEF2C PAK2 NUSAP1 RPS25 AMD1 SLC25A51 SSBP2 ZWINT RPL3 JCHAIN MPG PDS5B MIF VPREB3 PRPF40A RBX1 VIM TYMS CALM1 CKAP2 JPT1 SKP2 CD38 GLO1 MRPL47 MRPS12 RIPOR2 TLE4 POLE3 RPL13 PCLAF DHX9 THYN1 TNFSF10 VDAC3 TBL1XR1 JUN H2AC20 PSMG1 ZBTB16 LPAR6 MACROH2A1 PPM1G POLR2I S100A4 RPS6 BCL11A NUDT1 RPL37 PRSS57 RPS9 ARL6IP1 H2AZ1 NCOR2 MRPL13 MLF2 ECHS1 CCT7 MORF4L2 APEX1 NUP58 HLA-DRA WSB1 XRCC5 SMARCD1 RPS13 SRSF12 CD69 KLRG1 RGS1 MRPS10 RPS3A CCDC34 KRT1 GLRX5 SF3B2 PTPN6 TOP2A CDKN2D UQCRFS1 WDR43 TESPA1 SIVA1 CKLF XPO1 PPP2CA LSM3 RAB8A MFF NDUFA9 ALOX5AP PMAIP1 LUC7L3 CXCR4 DUT ZFP36L1 SMC1A PSMB1 TSPO IL2 NUDT11 ANP32B CD74 RBM3 HIP1 ATP5F1B TMIGD2 TIMP1 MAGOH POLR2K ANAPC15 FXR1 CD44 LBR ITGB2 ANP32A TPX2 RPL36A SNX3 SNRPG NPC2 TIMM13 GIMAP7 COTL1 VPS36 IMP4 TPT1 SPCS2 COX17 PRKCB PAIP2 FXYD5 DCTPP1 CCDC167 TFAM MED30 CALM2 HNRNPA1L3 APBB1IP ANXA1 PSMG4 THOC2 CTBP1 DNMT1 SLBP ZC3H13 KPNA2 FABP5 SNRNP25 EIF3M SAMSN1 TIMM10 RPS15 EIF1AX SSR1 MRPS35 TTC31 RUFY3 PPP1CC ATAD2 PYURF HNRNPK CDCA7 PNISR CCT3 CD52 SUPT16H SLC25A5 RBM25 ANP32E NKG7 RPL21 TAF1D STRBP TPR PDCD4 RPS24 C1orf56 UQCC5 PSMG2 CALR GSTO1 SMS GTF3A TIMM8B TCF4 TFDP1 TNFRSF25 PKIB SMIM24 TMEM230 HELLS CTCF MTF2 EEF1E1 C12orf75 CBX1 FBXW7 NHP2 LAT MKI67 FBXL2 RPL26 PABPC1 BST2 RPS18 LDHB RPL22L1 NDUFA7 RPL17 HSP90B1 LAT2 COX8A LYAR SAE1 NUCKS1 GATA3 BEX3 STK17A CTSW SRRM1 ATP5MF HNRNPAB RPL38 RPS17 ATP5PO PAFAH1B3 PIN1 SPINK2 TMEM126A RAD21 RPL13A FKBP1A RPL23 EBPL PNRC1 SMARCA4 RPS15A CDK1 CENPF RCC2 PFDN6 NAA38 MYC PRDX1 SVIP B3GNT2 UQCRB PDCD5 CDCA8 EXOSC8 CLTA PSMA6 HNRNPM ATP5F1A PPP2R5C TXN2 DDX5 DUSP11 TK1 MORF4L1 RPL22 ITGAE ADAM19 RPA3 C1QBP RBM8A GAPDH PEBP1 TUFM MRPL42 CLNS1A TUBA1A IMPDH2 SRP14 CAPRIN1 NDUFB11 RPL4 CORO1A UHRF1 NUCB2 IGLL1 TBCA VPS35 MDM4 CHCHD7 CALM3 HSPB1 METTL22 CD1B SELENOS MT-ND3 PPP3CA RPL37A YWHAE TMSB4X SFPQ HNRNPD LSM8 SLIRP MYDGF RPS19 RPS5 EIF5A2 RPS11 RPLP1 POMP TNFAIP3 PGAM1 ATP5F1C ATM PBRM1 NUDT21 SNRPD3 NPM3 PSIP1 HCST NAP1L1 NDUFB3 NSA2 RBBP7 XBP1 EIF3E MT-ND4 SMARCE1 UQCR10 RSL24D1 GCSH MCM5 RALY RAD23A MRPL12 SERPINB1 VBP1 BTF3 HPGD HLA-E HSPD1 RPS4X SMC3 CCNB2 MSI2 PLIN2 ITGA4 ID2 DYNLL1 DNAJC9 BTG1 EMB LAGE3 PTTG1 BANF1 HLA-A CD79A FTL MT-ND6 MPLKIP PSMB8 RPS7 ACP1 RNASEH2C PARP12 PSMA4 CMC1 LY6E HNRNPC ADD3 TPGS2 PTPRC GNLY HP1BP3 FKBP3 LAIR1 DUSP21 AIF1 UBE2E1 ZRANB2 JUNB NDUFV1 DTYMK TMX1 IRF1 ARPC1B SLC25A31 HINT2 MZT2B RACK1 RPS8 GPATCH4 PCNA RPL7 CD3D CBX3 U2SURP SUCLG1 CMTM6 FOXP1 GMNN PIN4 NDUFV2 NOP56 LGALS1 C12orf57 ASPM ANAPC11 BIRC3 COX7C HSPE1 IFITM3 NUCLEOLIN MT-CO3 MRPL57 HNRNPH1 TPRKB TMA16 POLD2 MDH1 COX6C PCM1 DCP2 CKS1B SH2D1A PHB1 RPL39 SRSF9 ZCCHC7 LRRC75A PARP11 FRG1 TOMM20 BCL7A KIF22 RPS3 PNRC2 ALDOA HNRNPA1 LTB TKT UBE2J1 CKS2 RBM17 TALDO1 CCT8 HMGB1 TAF9 FXYD2 PSMB2 H4C3 LYRM4 NME4 H2BC15 LMNB1 RPS16 MRPL23 KPNB1 GDI2 IFT25 SRP9 RPL6 PSMA2 BAZ1B YY1 NONO RUNX1 LETM1 ACTG1 CYSLTR1 DDIT4 MZT1 HMGA1 NFKBIA CENPK SF3B6 CD247 YBX1 JAK1 RPL32 TSC22D3 EIF2S2 NME1 RPL31 CENPW RPL36 EBP NDUFB4 PAG1 BAG1 PHF14 EIF2S3 HINT1 CHCHD2 GPX4 SRGN RPL18A HLA-B MAT2A BAHCC1 DDT TUBB NDUFB6 DDAH2 ZNF221 RPL5 CSNK2B CENPM DUSP2 HNRNPR MYB TNFAIP8 CIAO2A UBE2C CD7 EIF5A

Column: Table_2.xlsx-spleenILC_postsubset_markers_17-Unnamed_7
Genes (946): VPREB3 RPL39 ANAPC15 IFT25 MZT2B TXN GTF3C6 FDPS PPP2CA ILF3 DYNLL1 PNRC2 ILF2 NOSIP RPL11 EXOSC8 POLR2I NKG7 MZT2A NUDCD2 DUSP2 CDK6 FOXP1 C12orf75 PSMG1 RPL13A ACY3 ELOC SFMBT2 RPS13 TCF7 PHB2 EZH2 IL2 NOP56 CBX3 WSB1 PPP3CA PABPC1 LAPTM5 MRPS35 DDX39A YWHAQ FYB1 SPCS2 ESD NASP SOD1 TK1 MT-ND1 MTF2 LSP1 HNRNPA1L3 PPDPF UHRF1 COX6A1 LMNB1 MDM4 USP1 BID UQCRB IL32 NDUFB5 CD79A SUCLG1 TIMM13 PPA1 PRDX1 CLSPN LDHB RPS9 RTRAF RHEB CRIP1 RPS7 C1orf162 NDUFA7 CALM1 IGLL1 JUNB UQCRQ TUBA1C SAMSN1 TPGS2 SRGN ARPC1B CALM3 ATP1B3 HLA-E APEX1 UQCC5 MRPL47 MT-CYB EIF2S2 H2AC20 MAGOH MRPL23 ATP5F1B SRP72 GNLY PAFAH1B3 RPS26 RPL24 RORA PSMA5 PTGES3 PTPN6 LAGE3 EVL SIVA1 SRSF3 OSTC ISG20 UBE2T KHDRBS1 SSRP1 PSMA7 CENPF BIRC5 GIMAP7 BCL7A CCT5 RPS17 PIN1 B3GNT2 FKBP3 CCDC167 TYROBP RAD21 BTG1 PKIB HNRNPC RAD23A TNFRSF25 PTTG1 RPL5 ID2 VIM IFITM2 TFDP2 MARCKSL1 RPS25 NDUFV1 BAHCC1 NDUFS6 GAPDH ERH RACK1 DUT RPS24 HLA-A TAF9 SMIM24 C8orf33 PPP1CB RPL7 MIF KIF5B GATA3 CD38 BANF1 ARL6IP6 PSMB7 VPS36 RPL37 TCP1 EEF1B2 NME1 RANBP1 CHCHD2 MDH1 POMP KPNA2 PRSS57 HSP90AB1 CORO1A SELENOS UQCRFS1 RSL24D1 JUND PCM1 CENPW TMPO PIN4 SNX3 TOMM20 RPA3 EIF3L CXCL14 POLR2K SRPK1 NDUFB1 PRPF40A JAK1 TSC22D3 TESPA1 SELENOH STRBP POLE3 ATP5MC2 CAPRIN1 H1-3 TCF4 THYN1 SMC2 NDUFC1 RBBP7 NIPSNAP3A SAE1 ADA OCIAD2 MDH2 HNRNPD CD74 PLAC8 KLRB1 MEF2C CCDC34 PTEN SMS CYC1 RPL36 LYAR RPL3 CD1B HNRNPA1 EMP3 PGAM1 COX7A2L KLRD1 LSM3 PNN AMD1 HMGN1 TLE4 COX7A2 HPRT1 CD1E ATP5MJ PTPRC PRPS2 SATB1 PYURF GGCT RRM2 RPL30 HMGB3 PAG1 H3-3B IRF1 S100A11 JUN RPL22 MRPL13 MT-ND4 TKT UQCR10 THRAP3 HINT2 NMRAL1 ITGAE SNRPD1 VRK1 LPAR6 HIP1 PTMA SH3KBP1 GZMK WDR43 UGP2 IMPDH2 SUMO2 SRSF11 SH2D1A COX7B ANP32E NAA38 H2BC15 PLEKHJ1 CKS2 SAT1 ZFP36L1 HSBP1 PPP1R15A ATM RPL37A H1-2 TTC3 BAZ1B CDCA8 MPLKIP HNRNPH3 LAIR1 CENPU CD48 MCM5 ARPP21 NHP2 RPS20 NUDT1 TXN2 ZC3H13 XBP1 MT-CO3 CD79B TUBB4B PSMA2 IMMP1L RPS15A CD247 SNRPD3 EBPL BCLAF1 RPL10 XRCC6 PHF14 RPL35 RPS15 SSBP1 SQSTM1 CBX1 SOX4 UBE2E1 ATP5IF1 LSM8 PDCD5 RGL4 SMARCD1 SERBP1 MYL6B PGP RPL6 C21orf58 MZB1 CCNB2 LUC7L3 RAB8A RBM17 ECHS1 RPL26 CENPK CXXC5 CDC20 MRPL57 SEM1 BAG1 BCL11A SRP9 ZBTB16 BST2 HINT1 FXYD5 CELF1 C12orf57 ADAM19 FXR1 RPL8 S100A6 RPS10 CALR PHB1 RASGRP2 FTL MLF2 CKS1B MT-ND6 HSPB1 GLUL RNASEH2B SPINK2 EIF1AX PAICS ARL6IP1 HNRNPAB TFAM RPS8 CMSS1 PPIA PDE7A PFDN6 CDCA7 CMC1 FOSB ADGRE5 SREK1 MED30 XPO1 EMB ITM2B TAF11 PTP4A2 TIMM8B MT-ND3 RPS18 YPEL5 SUMO1 RPL35A SNRNP25 HNRNPA0 ACP1 CHCHD7 CD7 MECP2 DMAC1 CKLF YY1 PSIP1 IDH2 FBL CD3G CHCHD10 LBR HSP90B1 ALOX5AP DAP3 RPL18A KPNB1 SUZ12 ATP5MC1 BUB3 LEF1 H1-10 CKAP2 MRPS16 YWHAE PMAIP1 G3BP1 RALY IER2 CD44 NDUFB11 RPL21 CDC42SE1 IFITM1 HMGB2 COX7C CALM2 TNFAIP8 GCSH TAF1D TNFAIP3 VDAC3 DDX46 NME4 RCC2 PEBP1 RPS11 RPL23A COX17 SNRPE GMNN RBX1 MORF4L1 MAD2L1 HAT1 MRPS15 GTSE1 CFL1 CCT3 SLBP RHOA MRPL12 AIF1 HNRNPF RPL36A FBXW7 MICOS10 CACYBP RPL15 CCT4 PSMB5 SNRPB2 SRPK2 PSMG2 CMTM6 DCTN3 TCEA1 ARMH1 CSDE1 RAN NPM1 MACROH2A1 RPS4X VPS29 SLC25A3 DNAJC9 ASPM LMAN1 HDAC2 ATAD2 TNFRSF18 MYC RPL10A PCNA NSA2 TMEM126A GLRX5 THOC2 RPL12 LAT PPM1G IMP4 MYB HLA-DPB1 PPIB KIF20B RPS28 PSMB1 ZNF22 ANP32B NUSAP1 DNMT1 NAP1L1 NDUFV2 UBE2C MCM3 DLGAP5 ACTG1 NUCLEOLIN SNRPF SSB TMEM107 MRPS18C PCBP2 HNRNPL RPL27A PLIN2 EBP EIF4A3 CIAO2A EID1 CD3D EIF3E MFF NBEAL1 RPL31 LSM5 RPS29 LCK GSTO1 GDI2 ITGB3BP NDUFAF3 HCST EIF2AK2 GPR65 VPREB1 ETS2 RPS5 CTCF CD3E RIPOR2 GLRX FXYD2 SSBP2 SRSF1 PRKCB UBE2J1 RPLP2 HELLS MCM7 MIS18BP1 JPT1 ID3 TMX1 SMARCC1 PARP1 H2AZ2 GPX4 SNRPB CASP2 NUP37 SET RBMX MPG CLNS1A RPLP0 FABP5 SYNC RPSA RUNX1 H3-3A PKM ADD3 HNRNPA2B1 RPS23 RAB11A LAMTOR2 FUS ATP5MC3 CANX PPIG FOS SPC25 SRSF9 ITM2A CARD16 GTF2A2 LETM1 PDCD4 LSM7 ANXA1 MT2A CMTM7 SRP14 RPL14 RUFY3 STMN1 CXCR4 TP53 DCP2 DDAH2 CDK1 SRSF2 IFITM3 LGALS1 HLA-C SELL HLA-DRA METTL22 YBX1 H2AZ1 NREP FCER1G RPL19 SMARCA4 COTL1 NUP58 SMC4 CCNA2 TUFM GINS2 TXNDC17 TIMM17A EEF1E1 EIF4E DCK RPL26L1 EIF3M RPL9 LAT2 HSP90AA1 PAK2 SERPINB1 EIF5A DKC1 C1orf56 TOP2A EIF2S3 COXFA4 HNRNPH1 LDHA PRDX6 HMMR HDGF GPANK1 NPM3 AK3 CCT2 FKBP4 ST13 SRRM1 PAIP2 LTB SNRNP27 CHTOP CD8B UBE2S PSMA6 SMC3 ANP32A TNFRSF4 ENO1 MARCKS RPS21 PNISR PXMP2 MRPL42 RPLP1 TNRC6C SLIRP MYDGF ISG15 HNRNPA3 ARL4C DDX5 B2M CD52 NDUFAB1 RPL23 RBM25 CCAR1 ETS1 RSRC1 UBE2N TBCA GPATCH4 S100A10 RPL34 TOP1 DHX9 MKI67 RPS6 LST1 CFDP1 ZFP36L2 LSM6 LY6E DDT ATP5MF IFI16 MED13L COX6C CCT7 PLAAT4 SLA LRRFIP1 TIMP1 NCOR2 RBM8A PRKDC PM20D2 C16orf54 CSNK2B FUBP1 NDUFB6 HMGN2 HNRNPM RSL1D1 ITGA4 TPM4 NUCKS1 MRPS10 SFPQ PRDX2 EIF4EBP1 TUBB RPS19 NUF2 TYMS TPT1 MORF4L2 RPL28 PDS5B SUB1 ZCCHC7 CTBP1 CLTA HLA-DRB1 APOLD1 SASH3 RPL17 DEK LSM4 TPX2 RPL29 TESC U2SURP PSMB8 LIMD2 YWHAG CDK4 CCL5 HSH2D MZT1 CTSW FKBP1A TMSB4X H4C3 TALDO1 ATP5PF SRM NACA TBL1XR1 TFDP1 RBM26 DTYMK FAM107B RAG1 PRDX3 CDKN2D PSMC3 PNRC1 KLRG1 TOMM40 PSMB2 RGS10 NDUFS5 NFKBIA BTF3 PSMD7 H2AX SNRPA1 RPL4 XRCC5 S100A4 RNF213 HMGA1 HSPE1 KRT1 NDUFS3 PRMT1 PA2G4 ATP5PB CYBA JCHAIN SRSF10 ATP5F1C SH3BGRL3 DUSP1 PSMA4 TMCO1 MRPL51 HNRNPK MSI2 STK17A RPS3A EIF3A HPGD GADD45GIP1 SKA2 HSPD1 RPS2 PSMB9 HLA-B RPL13 NDUFA2 HPGDS TUBA1B PSMG4 RNASEH2C PSMA3 RPL38 ZFP36 EIF3F NPC2 PPP1CC PPP2R5C RSRC2 ZRANB2 AURKB SLC25A5 NDUFB3 CDC42 LMO4 RPS27 NDUFB4 MAT2A HMGN3 TNFSF10 DDIT4 NUCB2 GLO1 RPL41 CAND1 GTF3A EEF1A1 NUDT21 ITGB2 C1QBP TPRKB TMIGD2 POLD2 COX8A TUBA1A DCTPP1 HNRNPR VBP1 HP1BP3 ALDOA PTRHD1 ATP5F1A PCLAF LTAP1 RPL32 TIMM10 UQCRH CYSLTR1 RPS16 HLA-DPA1 FRG1 SVIP SF3B6 NDUFA9 RBM3 CD99 LRRC75A DUSP6 CTSC ITGB1 RPL7A MRPS12 SNRPG CBX5 PYCARD SUPT16H HNRNPDL RGS1 GNG5 ANAPC11 CENPM GPR174 RHOC SSR1 ZWINT LYRM4 RPL27 BEX3 RPL22L1 IGFBP7 PBRM1 SMARCE1 CFLAR TPR TMEM230 RBBP4 CCT8 CARHSP1 PPP1R14B SF3B2 BIRC3 TSPO PTCRA TMSB10 XCL2 PRMT9 NONO RPS12 KIF22 VPS35 UBE2A TMA16 SLC25A6 SNRNP40 ACTB STAT1 CD69 BCL11B GSTP1 RPS3 H2BC9 SMC1A HMGB1 NOP58 ATP5PO APBB1IP
